Paper: PMC7787979
Source: Rummagene, which extracts columns of genes from supplementary tables. Genes are given as human symbols even where the study used another organism, and not in the table's order.

Column: 41375_2020_Article_762.nxml--Gene
Caption: The VARSCAN component of HAMLET identified **2**  Validation of sequence variants in 13 selected AML genes as detected by HAMLETNPM1DNMT3AOutside hotspotFLT3ASXL1CEBPAIDH1IDH2KITNRASRUNX1TET2TP53WT1TOTALKMT2A
Genes (14): ASXL1 CEBPA DNMT3A FLT3 IDH1 IDH2 KIT KMT2A NPM1 NRAS RUNX1 TET2 TP53 WT1
